Paper: PMC8957362
Gene lists read by software from the paper's tables and supplementary files (Rummagene). Names were converted to human gene symbols, whatever the organism studied; row order is not kept.

Column: main.nxml--Target
Caption: Sterolic acid, nuclear receptor (33.3%) for Chevalone E, and enzyme (26%) for Brevione K (**Table 5**)  Predicted drug targets for Sterolic Acid, Brevione K, and Chevalone ESarcoplasmic/endoplasmic reticulum calcium ATPase 1PCSK7IARSJUNPRKCAPTGS2GSTM1PRKCECYP19A1LANCL2F2RL1KCNA3TRPV4ITGB1 ITGA4GLI1Voltage-gated potassium channel subunit Kv1.5FNTA FNTBHSD11B1CCR5SRD5A1SRD5A2PDE10ATERTHCRTR2HCRTR1NR3C1KIF11PIK3CAMAPK1411-beta-hydroxysteroid dehydrogenase 1CYP17A1HTR2BARADRA2CESR1SLC6A4SHBGESR2PPARGFYN
Genes (35): ADRA2C, AR, CCR5, CYP17A1, CYP19A1, ESR1, ESR2, F2RL1, FYN, GLI1, GSTM1, HCRTR1, HCRTR2, HSD11B1, HTR2B, IARS1, JUN, KCNA3, KIF11, LANCL2, MAPK14, NR3C1, PCSK7, PDE10A, PIK3CA, PPARG, PRKCA, PRKCE, PTGS2, SHBG, SLC6A4, SRD5A1, SRD5A2, TERT, TRPV4
